Paper: PMC8457837
Gene lists read by software from the paper's tables and supplementary files (Rummagene). Names were converted to human gene symbols, whatever the organism studied; row order is not kept.

Column: elife-65484-fig1-data1.docx-0-Human_homologs
Caption: mitochondrial proteins. Next, we identified genes that encode proteins that have homologs in yeast (**Figure 1—source data 1**)  Aggregation propensity characterization of mitochondrial proteins.Protein sequences and information about mitochondrial targeting presequences were acquired from the Saccharomyces Genome Database and verified using Mitofates (Fukasawa et al., 2015) and MitoProt (Claros and Vincens, 1996) software. Protein solubility was analyzed using CamSol (Sormanni et al., 2015) software. Proteins and sequence residues with scores < –1 were poorly soluble and indicated as potential self-assembly hotspots (red). Scores > 1 characterize highly soluble proteins and sequence residues (blue). TMDs: transmembrane domains; IMS: intermembrane space; IM: inner membrane
Genes (8): ATP5MG UQCRQ UQCRC1 UQCRFS1 ATP5F1B COX6B1 COX7C UQCRH
